Paper: PMC11325583
Source: Rummagene, which extracts columns of genes from supplementary tables. Genes are given as human symbols even where the study used another organism, and not in the table's order.

Column: 12933_2024_Article_2397.nxml-Table_2-BAT_ligand
Genes (5): CLU, FGA, HPX, C3, FN1

Column: 12933_2024_Article_2397.nxml-Table_2-Liver_receptor
Genes (12): PLAT, FLT4, ITGB1, CDH5, MAG, CFB, ITGA6, LRP2, ITGAV, LRP1, DPP4, ITGB2

Column: 12933_2024_2397_MOESM2_ESM.xlsx-Tab_3-2000-2023_QIAGEN_All_rights_reserved
Genes (765): STAT4, LONP1, LAMA4, PPP2R5E, VEGFA, SHBG, ARHGAP5, TEAD1, GLUL, ZNF76, SCAP, TFE3, CLK3, RBM17, RETN, PLN, CDK14, ANGPT2, SDCBP, MAGEA11, TFRC, KAT5, TAF4B, HRH3, PLCD4, DMD, PREX1, GPLD1, HOXA10, OR51E1, FOXA1, IL2, VEGFB, RCHY1, WWTR1, TFEC, FICD, MINDY3, PSME3, AGTR1, TOP1, NRIP1, MASTL, PRMT5, IL22, NR4A1, AKT3, SCP2, HTT, ADRB2, KAT2B, SYNCRIP, TAS1R3, PLCG1, PSMC5, PFKFB3, LMNB1, PC, BACH1, KDM5A, CACNA1S, EDN1, YY1, NCAM1, GSR, ST8SIA1, ISCU, SOD1, MBOAT7, ATG5, VHL, SIM1, CEMIP, CD300LF, FGF2, GATA4, AHI1, UCHL3, NHERF2, RYR1, ARHGEF3, SLC45A2, SUPT16H, ZNF143, MLXIPL, SDC2, NAA10, SRA1, BGN, ELF3, SEMA7A, NFYC, BCDIN3D, FDXR, CDK11B, PSEN2, PIAS1, GYS2, CYP1B1, NRP1, STAT5B, MMP14, VSX2, IKBKE, ACACB, LARP1, MUC1, PKM, TRERF1, MYC, EHF, LPL, PRKN, FOXO1, PCYT2, FGF21, NR0B2, SPNS2, JUN, EP300, STK25, SEPHS1, ALDH2, LDLR, RALGDS, ADAM10, FMR1, AHR, OTC, PAX3, MAGI2, LIN28A, KLF6, AGTRAP, RHOB, UBQLN2, UCP2, DDX25, SIX2, AMPH, TDRD9, CD38, ALOX5, ARID1A, SGK1, UBE4B, TTC7A, PXN, LAMTOR1, PGD, UCP1, MTDH, SECISBP2, RNF139, COL3A1, LDHB, RORA, SREBF1, ONECUT2, SLC25A13, AQP1, DDX6, FERMT2, SIN3A, PCK1, CHMP4B, PAPOLA, POR, ESR2, RAB2A, PPARA, NONO, NBN, CNR1, ABCB6, SMARCC1, SLC9A9, FOLR1, TXNIP, APP, ARG1, MAFA, STK4, KLF10, WNT11, ARHGAP26, RNASEH1, MBTPS1, MPRIP, PLA2R1, ERN1, GH1, STUB1, MGA, POSTN, RAD51, CCL17, CPEB3, MAFB, MAPT, ITPRID2, MEDAG, PPARGC1B, TRIB1, MLIP, CASP1, METTL4, DDIT3, MUC4, SFRP1, FOS, PPP3CA, SV2C, BSCL2, TGIF2, ELAVL3, NR1H2, PLXNA2, SELENOH, RAF1, FTMT, ALDH1A1, BAG3, CTNNB1, TGIF1, KDM8, CLU, PHLPP2, PATZ1, COPS3, ERCC4, TPM1, GRP, MGLL, ADAMTS8, BRD2, H1-6, ASB9, ARL15, FKBP4, GRPR, PTPMT1, TRRAP, GAK, TRIB2, ADORA2A, CDK11A, NSD3, HDAC3, SMYD1, ARHGEF12, PLXNB1, MYL2, GAS6, RB1, KLF1, PTN, CHCHD5, TOP2B, RHOC, CHMP6, FLOT2, ADAM12, VAV3, EPO, LPIN1, CACNB4, CHMP2B, GLRX3, TFAM, FASN, NR1I3, DNER, JUNB, RNF14, FDX1, TBL1X, MMP11, RICTOR, OXT, ESRRG, ELOVL5, SLC27A2, LGALS3BP, EIF2AK3, RRAS2, ASXL2, HOXA11, DGAT2, ATIC, SLC18A3, CCN5, THRSP, S100P, CTNNAL1, BRD7, LEP, CHD1L, SV2A, CPT1B, XBP1, NRG1, FABP3, PACSIN2, SLC30A7, EXOC7, REST, NFATC4, NEDD4, CXCL12, ANGPTL3, EIF6, MYCN, CFTR, HSF2, OGA, MYOD1, COPS7A, SERTAD2, FKBP5, CDKN1A, DEGS1, FOXL1, FXN, SREBF2, CFB, EIF2AK4, AQP7, SIGLEC8, HSD17B4, DDX28, ITGA3, ARAP1, MYPN, OSM, ATMIN, APOE, SENP8, MKNK1, VPS25, SLC2A1, GSTM5, KITLG, LETM1, PPARGC1A, ITGB1, GPR55, G6PD, RARRES2, SSRP1, ELOC, SERPINF1, CYB561A3, POU2F1, SNAI1, TRPC1, CCM2, ADIPOQ, MIEF2, PRDX3, TBC1D4, SLC2A12, HEYL, HSD17B13, NCOA6, ONECUT1, CAPN2, NCOA1, PLG, STAT3, STK11, CHCHD6, CDKN2A, ATG7, RHPN2, TAFAZZIN, AKT1, LIPE, KLF15, SIX1, ATM, ACOX1, MED1, RHOA, PIAS3, ITCH, HSPA5, DACH2, A2M, INSIG2, INSIG1, SMARCA4, TRAP1, ATP7B, EGF, SNCA, PPARG, CLOCK, SACK1A, PPARD, ADAM17, RAB1B, THRA, PPP2R2C, NFKB1, UBE2O, NCOA2, SIRT6, RBM39, HRAS, ANP32E, MED13, NCOA4, SRC, PRKAA1, EGLN2, CCND3, TRIO, DYRK1B, NFE2L2, STK24, ERBB4, FOXF2, PLPP3, NFAT5, ACACA, KRAS, MAPK7, SGPP2, H1-1, FIP1L1, SFTPC, RYR3, KDELR2, FOXO4, SRF, VNN1, F2R, NR3C1, ARHGAP11A, ZSCAN21, FUS, NEURL1, LIN28B, HSF1, GRIN1, DRAP1, GALNS, PSMD10, PFKFB4, MACC1, IL15, GNG7, TRIM31, PDE4A, CHKB, CBL, COPS6, IRS2, EGLN3, IL5, FZD8, PDX1, CD151, NGF, INHA, TRIM2, TBC1D16, TERF2, ESR1, MAP1S, SELENOS, PARP2, NRG4, TWF2, IRS1, GPBAR1, SLC13A1, MAP4K4, USF1, PIMREG, GNAS, FCGRT, BMAL1, TWIST1, SYNM, SSBP1, ASXL1, WASHC1, PNPLA2, EIF4E2, ERG, MTBP, CMTM3, ALOX12, SSTR2, CDK9, UQCC3, TGFB1, INHBE, PTEN, PEBP1, RET, FHIT, FBLIM1, INSR, SF3B1, BRPF1, UPP1, ARSB, THRB, OGT, FBXW7, F2, PTGES, EN1, LILRB2, CEBPB, ACLY, NOTCH1, INS, CLUH, LTBP2, CCNC, IL4, NFU1, DAXX, AMBN, RECK, KDM1A, HIP1, SALL4, HSPH1, PCGF1, PAX5, CISD1, SDHB, ICMT, AP2A1, MTOR, FCHSD2, NFYA, ACSBG1, ADRA1B, TCOF1, MAPK9, UBE2M, ARHGEF7, SART3, GNA15, PLIN1, ATP5IF1, PARPBP, SLC25A10, RXRA, MXD1, EXT1, EGFR, IL1A, RNF43, PKIA, SKIC2, PEX5, TCF7L2, TIGAR, SYVN1, ESYT3, HNRNPF, YWHAG, TP53, UCHL1, ATP2A2, GBP2, GPI, ERBB3, COX10, BAG1, MCF2L, GLIPR2, CARM1, TRA2B, AR, LPIN2, SMURF2, ERBB2, IL3, THAP11, CST5, FGF19, GALR1, RTN4RL2, VCAN, TGFB1I1, TNS4, DDX24, RASSF7, BHLHE40, GAA, MYO9B, OVOL2, EPAS1, RPTOR, PALMD, CTNNA1, IFNG, GRIN3A, XRCC5, RND3, SLC2A3, TAT, CPT1C, PML, ATF4, RHO, HIBCH, PTK2B, ACSL4, LRRFIP1, APC, BCL6, RCC1, AGMAT, MUCL1, RGCC, PFKFB1, TXNRD1, BARX2, DHRS7, CA9, MAX, PTP4A2, SIRT2, TRPS1, MTA3, NPR1, CYP19A1, CD44, YAP1, TPM2, ANXA11, LGALS3, PSEN1, RIPK1, PRKAG3, SCD, NEUROG1, CDH2, MDC1, PRKG1, CCND1, PTK2, HAX1, ELF5, DDC, LCAT, PTP4A3, ADAM15, TAF7L, SNX6, TH, EN2, GAMT, CYP7A1, SLC13A5, LRPPRC, DAAM1, PRL, GCG, LEPR, HNF4A, ADRA1A, IGF1R, NR1H3, SIRT1, PRMT1, NUPR1, LILRB3, FN1, SP1, PTPRA, RTN4, VDR, CAPN3, ELAVL1, CCDC3, PTPRR, MMP12, COPS7B, LDHA, NFYB, SRD5A1, FBXW2, RGL2, BTC, ANGPTL4, BOP1, NAMPT, KLHL5, SLC40A1, FDX2, HSD11B1, GPD1, CDKN2B, SRSF10, VRK2, ADRA1D, RBM20, KLHL42, NOS2, PDGFRB, IDH2, EHHADH, FMO3, HFE, MAP3K14, PRKAA2, GABBR2, H2BC21, RLIM, SLITRK5, SLC2A4, IGF1, PKD1, MAP2K5, AGT, NUBP1, LAMB2, CAMKK2, PIM1, NCOR1, HMOX2, GNA12, ARNT2, NCOA3, NR1D1, ESRRA, ARNT, FABP1, STEAP3, PIK3C3, HIF1A, IDE, TFEB, TNS1, MKKS, AGPAT2, IL10RA, RANBP2, ACSS2, PTP4A1, CLPP, IFT20, HNF1A, GHRL, SLC31A1, EPS15, GSDMB, NUDT1, SFPQ, APOB, NPM1, CLCA2, DYSF, RHEB, IL33

Column: 12933_2024_2397_MOESM3_ESM.xlsx-Tab_3-2000-2023_QIAGEN_All_rights_reserved
Genes (988): MDM4, CXCL3, NR4A1, MTOR, TRPS1, ZNF652, MOGAT1, TGIF1, SMAD9, SIGLEC8, RORC, CD44, TSPO, ERBB2, PNPLA2, CDON, CALCA, NCKAP1L, LSP1, ZC3H10, TRDMT1, EIF2AK3, ITGB4, SLC25A13, IL4, MAPT, IRF2BP2, OVOL2, KDM5B, PPP2R1A, NR6A1, USP43, SCLY, SIRT1, CEMIP, DUSP4, ZNF85, IGF1, EIF6, LIMS2, KRT80, ACOX1, NR1H2, LEP, AKT1, BCL11A, FN1, NFE2L2, WFS1, RAF1, BHLHE40, CIDEC, NR4A3, PPOX, MYL2, SOX10, COL4A3, ATP5F1A, FMN2, AGO2, STEAP3, ZNF263, TCF3, GCH1, ARNT2, SRC, ELF5, ELAVL1, HSPA9, MECP2, NFIA, CD40, SKIC2, TWIST2, CD28, HOXA9, HNF4G, ANXA1, NOX4, RB1, PPARA, SP1, PPARGC1B, GAK, PRKAG3, VCP, TLR2, NRG1, MYC, MXD1, SIRT3, ADAM12, PIM1, ASB9, PITHD1, DYRK1B, SPG7, BMP7, GSKIP, ISG15, TEAD1, TRIM37, ARID1B, WBP11, DHRS7, ZC3H11A, TNF, RAD51, CYP4A11, MCU, TSPAN5, LMNB1, NR3C1, PGRMC2, RHOJ, KIF15, DOHH, IREB2, ACACA, STK11, CYP3A4, LRIG2, NME3, SETD2, YARS2, THRA, ITIH2, BACH1, CCR2, STX3, FOXA3, UCP1, LARP1, PRL, GRM1, CDH1, CRTC1, FOXA2, CAB39L, ADRA1A, UBD, PELP1, DAG1, MIGA2, ZNF148, CHCHD6, TRIM72, S100P, BOK, CSNK2A2, ZNF708, CFTR, MYCN, FGFR3, DSG2, HIBCH, ROR1, DLGAP1, IL13, AHR, LGALS3, KL, SRD5A1, GPSM1, LPL, P2RY6, FMR1, ZNF746, SNCA, ATF4, MBNL2, ELOVL3, IGF2R, GDNF, CSNK1A1, ADAM10, ZBTB11, MYCL, EEF1G, LEPR, ESR1, IDH1, NDUFA13, F2, FAS, MMP12, SDHB, CTNNB1, UBE2O, IL10RA, NSRP1, SMAD3, GABPA, PISD, FGF19, ZBTB22, FLCN, SORL1, PGK1, ZNF277, FTO, NCAM1, CYP46A1, ATM, PDX1, CYP1A1, PTCD1, EHMT2, FGF3, MACROH2A1, WDR48, SYNCRIP, IL9, KRAS, CD36, VCAN, OSM, CPT2, SOX6, PRKCG, ABCB4, SERPINH1, PDK4, SLC17A7, MTO1, DEF6, TOR1A, PLIN1, RBM39, ERCC2, HSP90B1, ABCB10, YAP1, SENP1, EIF2AK4, CADM4, SFN, UQCC3, DNAJA4, CYFIP1, FAM3B, WTAP, PLCB1, ALDH3A2, CUL3, KCNJ11, GALNT6, KLF15, IGFBP2, H2AX, LRP1, EZH2, ROCK2, RGS2, SMAD4, ZNF202, RPS15, ANGPTL8, ARHGAP5, RHO, PPARGC1A, PROKR1, KIF18B, SALL4, FEV, EPO, EGR1, KDM1A, ERBB4, BAZ2A, TNFAIP6, KNG1, ECHS1, FOS, SIRT6, MRTFB, MAPK1, LIPE, XBP1, LGALS1, IL1B, LIMA1, PHF6, S100A8, KDM8, SPP1, CSHL1, RUNX1, ACOT8, PDE4D, DUSP9, MAFK, SCD, PLA2R1, BRAF, TSC2, ARNT, ZBTB7B, MBD2, CCN4, PSEN1, PKIA, TEAD2, KIF3A, GAST, TCL1A, ATP5PO, PLPP3, BRD2, EMX2, PPARD, ABCA1, USF1, RASSF1, SFRP1, MUC1, LMX1B, ING1, TMEM139, LCK, CCN2, MYB, TRNAU1AP, NET1, FZD7, CHGB, FGF21, PTBP3, SCP2, CXCL14, SRR, OGA, FAM117B, PAX3, SCN1B, IGF1R, STAT5B, SFTPC, NRIP1, HSPA5, KLF3, ITGA6, MAT1A, INSR, PEX5, RPTOR, PYCR1, ACSL4, SCAP, TAFAZZIN, PTPN23, PPARG, HIF1A, TRIB1, FABP1, ZNF106, MECOM, FAIM2, MGAT1, PARPBP, DNMT3A, FECH, KDM5A, NCAPG, HAX1, IGHMBP2, EGF, AR, WNT10B, SP110, IFT88, AHSG, APOE, CHIT1, SENP2, PTPRM, UBE2E2, HFE, HSPB8, RAB2A, MCAM, IFRD1, ERG, HUNK, THBS1, RPS4Y1, BLOC1S5, GLIPR2, PLN, ESR2, HK2, ST6GALNAC1, GFAP, VPS25, ZNRF3, NAA10, BMI1, SLC9A1, AFAP1, RIPK2, STK26, POU2F1, LASP1NB, PACSIN2, HSF2, ADRA1B, ARG1, PLA2G4A, LMNA, APOA1, NFE2L1, ADORA2A, TET2, YY1, ZNF254, CUX1, SNAI1, NR2C2, ALDH1A1, TBC1D16, CBFA2T3, EDN3, NR0B2, APLNR, BLACAT1, DPYSL2, WNT2B, FNDC3B, SLC2A3, UBA6, SLC12A6, KDM4B, SLC22A1, KPNA2, PSEN2, ANGPT2, VPS18, TGFBR2, DHPS, AAMDC, BCL6, MIA, GSR, TRIM2, COL9A1, TGIF2, TRIM31, CDKN2B, AGMAT, FGF1, CD300LF, ERBB3, TGFB1, RRAS2, BRD7, LRRFIP2, TP53, NRF1, TBP, ARHGAP4, VIM, NFKBIA, TWIST1, ERCC4, ADAMTSL2, MSX2, ESRRA, TSPAN14, NR1I3, TNS4, PAK2, HTT, RASSF8, PCK1, ILF3, MSI2, ABCB6, NFIC, GATA1, ZNF100, HSD11B1, SCAI, HPN, MASTL, SIM1, THBS4, GRIN2A, LTBR, PRMT6, PRNP, HGSNAT, SYVN1, PROM1, SH3GL1, ACSS2, GCG, ITGA3, SF3B4, CREBBP, VEGFA, CRTC2, TUB, IL6, SUCNR1, POLG, AZGP1, PTPRR, ADAM15, USP9Y, QKI, MMP3, CREB1, GCK, HDAC5, AGT, NQO1, BAG3, FASN, THRAP3, PPP3CA, ADH5, MGA, UBA1, SMAD2, FXN, OGT, SMYD1, RXRA, LASP1, MAFB, CTNNA1, ITGB5, MRTFA, MED1, HRH3, MYOD1, RORA, GMEB2, MAPK3, CACNA1C, GFPT2, TXNRD1, EHD1, MAGI1, PROC, C5, ZEB1, ETS1, CHKB, SURF1, THRB, FBXO2, RNF8, GPAM, AMBRA1, SP4, KCNJ2, KITLG, CALR, TSC1, WNT3A, ENO1, PLIN2, KLF11, PTEN, ITCH, TCF7L2, CBFA2T2, INSIG1, TH, CD38, RRP1B, GRN, LRP8, CASQ2, MRPL14, MYOC, FLVCR1, LIPC, HOXA10, FIGLA, POR, MYBL2, RLIM, FAAH, NR1H3, CHCHD5, CST5, DUSP10, JPH1, FSHB, FDX1, PLA2G2A, TMPRSS6, MALSU1, LGR5, NR1I2, HNRNPR, ARAP1, THAP1, HERC3, FANCD2, PLAGL1, PLAA, MMP2, SSBP1, KDM6B, VDR, ZNF528, PRKN, AQP1, S100A16, ABCC8, SOD1, TLE3, ITPR2, PLK1, ADRA1D, CLPB, NPPB, OXT, CRISP3, MED30, IFNG, MMP11, ONECUT1, PAFAH1B2, MTSS1, NOTCH3, EPAS1, PIWIL1, TFRC, TSPAN10, FUS, KLF5, NPC1, EP300, HNF1B, NFAT5, NAMPT, CEBPA, GPX4, BMP10, ADIPOQ, LDHA, C9orf72, CSF3, GABPB1, PHIP, EIF2B5, FRAT2, EGR2, TSPAN17, GSTM5, WDR4, CTBP2, DKC1, FOXO1, CCND1, PKP2, UPP1, TRMT13, SMARCB1, VEGFC, ROCK1, ATP6V1C2, ATF6, GADD45GIP1, ADIPOR1, NR0B1, PPM1E, PDE1A, ACTB, CLDN1, IL2, FAF2, GFER, PRKAA1, APOA2, CLOCK, ADAM9, ZFHX3, YTHDF1, TP63, MSTN, SLC22A5, MBNL1, IL6ST, RHOA, CEBPB, TCOF1, SOX4, CLPP, FZD8, WNT16, FGFR4, SERTAD2, C1QA, PITX2, WNT3, PML, CYP26B1, FREY1, RIPK1, COL18A1, PTP4A2, SPHK2, PLIN5, CCN5, HTR1A, CETP, RELB, BACE1, MAPK9, SGO2, ITGB1, HBEGF, TRDN, ATG7, SLC22A2, CTNND1, IL3, STAT3, APC, HMMR, HDAC3, TLN2, PRR11, TAF1D, SLC5A5, DYSF, PIMREG, ESRRG, PTN, DUSP1, SUN2, CLCNKB, CLDN10, RAB27A, CPT1C, FST, SOST, TSPYL5, HNF1A, RICTOR, NOTCH1, COLQ, SIRT7, FLT1, TUSC3, AQP4, PLCD1, RIC8A, TET3, LDLR, ERN1, PPP2R5A, TREM1, ACOT12, SF3B1, ACLY, COX6A2, SDC3, CDH2, IL5, SREBF1, WNT4, SDCBP, CR1L, CPT1B, SPZ1, PKD1, H1-6, RAD51C, S100A9, HRAS, SP3, BRD3, CCKBR, NPY, MEX3A, GH1, CLCA2, COL5A1, STAT6, MUC4, EPS15, MYH9, RCE1, IGF2BP1, NUPR1, ATG5, NR2F1, WT1, STK25, GRM3, HSD17B4, MLXIPL, RTN4, FOXA1, GSTT1, SPDEF, STOX1, DDX5, NFU1, SLC13A1, NDRG1, TSPAN15, RYR1, PPP2R5E, HIPK2, C1QBP, AK1, CYP2E1, GSE1, MAP2K7, BRD4, SSBP3, NSD3, ZNF429, TREX1, TMTC3, FOXP4, FANCC, USP1, NCSTN, PDCD10, HSF1, JUN, BIRC5, DNAJB6, TOP1MT, ATIC, LAMA4, LAMP2, KLF1, FLI1, ALKBH5, MYCBP2, SLC27A2, PRMT1, TTL, MKNK1, GNA12, TMPO, CCDC12, NAP1L1, GSN, DDIT3, MGAT5, LDHB, MACC1, APP, CNTF, RNF5, GRIN1, IL34, TUBB4A, CAV1, BDNF, TRIB2, GNA15, UBQLN2, GPI, LPCAT3, PIWIL4, ZNF43, CSRP3, SERPINB7, EHHADH, IDH2, TNFSF13B, IKBKB, HNRNPH1, DVL3, SMARCA4, NPAS1, NKX2-3, CYP19A1, MEST, PTP4A1, RBM20, INS, PAFAH1B3, ELOVL5, GLI1, GAMT, CA9, ZNF431, LIN7C, NOSTRIN, MAD2L2, SAV1, FASTKD4, TFE3, GRM5, ZNF665, GAL3ST1, PAK1, MMP9, AGTR1, MAP4K4, TBC1D1, NRG2, ALDH2, RXRG, KLF6, ROR2, ADAM17, LGR4, RAB7A, ADM2, CXCL8, POMGNT1, SENP7, EDN1, NID1, OMA1, RHEB, PGR, NFYA, AKT3, SCO2, OPRM1, LPIN1, DES, RTKN, VHL, DDX3X, HMGA1, INHBE, IL20, LONP1, ATP5IF1, CRTC3, SRF, PDE6B, WNK3, NTRK1, MKKS, WNT5B, BAIAP2, NOS2, SRSF2, ARID1A, PKM, B3GNT6, PREX1, ANTXR2, TET1, KLF4, NKX3-1, PAX5, ADCYAP1, NR3C2, RARB, TRAP1, TFAM, TGFA, MTDH, ANGPTL3, NR1H4, AMPH, HGF, JAK2, FOXP1, E2F1, PACS1, STK24, TRAPPC1, RPL9, DEGS1, EGFR, CSDE1, DOT1L, PRMT5, CUL7, HNF4A, PRKAA2, STIM1, MEF2C, ILK, NFIX, POLE2, LIN28B, SRSF1, ZNF91, GPD1

Column: 12933_2024_2397_MOESM4_ESM.xlsx-Tab1-Downstream_target
Genes (9): FN1, PGK1, ALDOC, HSP90AA1, HK1, GPAM, EGFR, UGP2, ACOX1

Column: 12933_2024_2397_MOESM4_ESM.xlsx-Tab2-Downstream_target
Genes (27): CDH2, FN1, ACOX1, UQCRC1, NDUFB7, COX7A2, NDUFA10, PPIB, CYP1A2, ATP5F1B, TIMM44, KIF5B, ALDOA, CALR, CPT2, CYC1, ATP5F1C, LAMC1, CYCS, VIM, SDHA, COL4A1, SDHB, ANXA2, DNMT1, HK1, ATP5PO
